Paper: PMC12547265
Source: Rummagene, which extracts columns of genes from supplementary tables. Genes are given as human symbols even where the study used another organism, and not in the table's order.

Column: mmc2.xlsx-components_Target-target
Genes (459): ABCB1, ABCC1, ABCC9, ABCG2, ABL1, ACHE, ACP3, ADAM17, ADCY1, ADK, ADORA1, ADORA2A, ADORA2B, ADORA3, ADRA1A, ADRA1B, ADRA1D, ADRA2A, ADRA2B, ADRA2C, ADRB1, ADRB2, AGTR1, AKR1A1, AKR1B1, AKR1B10, AKT1, ALDH2, ALK, ALOX5, ALOX5AP, ALPL, AMPD3, AMY1A, ANPEP, AOC3, APEX1, APP, AR, ASAH1, ATM, ATP4B, AURKB, AVPR1A, AXL, BACE1, BACE2, BCHE, BCL2, BCL2L1, BDKRB1, BDKRB2, BIRC2, BLK, BMP1, BRAF, BRD4, BRD9, BRS3, CA12, CA13, CA14, CA2, CA4, CA5A, CA6, CA7, CA9, CACNA1B, CALCRL, CALM1, CAMK2B, CAPN1, CASP1, CASP3, CASP6, CASP7, CASP8, CDC25A, CDC42, CDK1, CDK2, CDK3, CDK5, CDK6, CDK8, CDK9, CFD, CFTR, CHEK1, CHEK2, CHRM2, CHRM4, CHRM5, CHRNA4, CHRNA7, CLK1, CLK2, CLK3, CLK4, CNR1, CNR2, COMT, CREBBP, CRHR1, CSF1R, CSK, CSNK2A1, CSNK2A2, CTSB, CTSK, CTSL, CXCR1, CYBB, CYP17A1, CYP19A1, CYP1A1, CYP1A2, CYP1B1, CYP3A4, DAO, DAPK1, DHFR, DHODH, DNM1, DPP9, DRD1, DRD2, DRD3, DRD4, DRD5, DUSP3, DYRK1A, DYRK2, EDNRA, EGFR, ENPP2, EP300, EPHA1, EPHA2, EPHA3, EPHA4, EPHA5, EPHA7, EPHA8, EPHB1, EPHB2, EPHB3, EPHX2, ERBB2, ERCC5, ERN1, ESR1, ESR2, ESRRB, EZH2, F10, F2, F3, FAAH, FAP, FARS2, FEN1, FGFR1, FKBP1A, FLT1, FLT3, FLT4, FNTA, FUCA1, GABRA1, GABRA2, GABRA3, GABRA5, GABRB3, GABRG2, GAPDH, GCGR, GCK, GLI2, GLO1, GPR35, GPR55, GRIA1, GRIA2, GRIN2A, GRK2, GRK6, GRM2, GRM5, GSTM2, GUSB, HCK, HCRTR2, HDAC1, HDAC2, HDAC7, HDAC9, HMGCR, HNF4A, HPGDS, HRH1, HRH2, HRH4, HSD17B1, HSD17B2, HSD17B3, HSP90AA1, HSP90AB1, HSP90B1, HSPA5, HSPA8, HTR1A, HTR1B, HTR1D, HTR1F, HTR2A, HTR2B, HTR2C, HTR3A, HTR5A, HTR6, HTR7, HTT, IGF1R, IKBKE, IL2, IL6ST, INSR, INSRR, IRAK4, JAK1, JAK2, JAK3, JUN, KCNA5, KCNE1, KCNH2, KCNMA1, KDM4B, KDM4C, KDM5B, KDR, KIF11, KIT, LCK, LGMN, LIPG, LNPEP, LRRK2, LTA4H, LYPLA1, LYPLA2, MAN1B1, MAN2A1, MAOA, MAOB, MAP2K1, MAP3K14, MAP3K20, MAPK10, MAPK11, MAPK14, MAPK3, MAPK8, MAPKAPK2, MAPT, MBD2, MC4R, MCHR1, MCL1, MELK, MERTK, MET, METAP1, MGAM, MGLL, MIF, MKNK1, MKNK2, MMP1, MMP10, MMP13, MMP14, MMP15, MMP16, MMP2, MMP3, MMP7, MMP9, MPG, MTAP, MTNR1A, MTNR1B, MTOR, MYLK, NAAA, NAE1, NEK1, NEK2, NEK6, NGFR, NMT1, NOS1, NOS2, NOX1, NOX4, NPBWR1, NPY5R, NQO1, NQO2, NR3C1, NR3C2, NTRK1, NUAK1, NUDT1, OPRD1, OPRK1, OPRL1, OPRM1, P2RX3, P2RX7, PARP1, PBK, PDE10A, PDE11A, PDE1B, PDE1C, PDE2A, PDE3A, PDE3B, PDE4B, PDE4C, PDE4D, PDE5A, PDE7A, PDE9A, PDGFRB, PDK1, PDPK1, PFKFB3, PGF, PGR, PI4KB, PIK3CA, PIK3CB, PIK3CD, PIK3CG, PIK3R1, PIM1, PIM3, PITRM1, PKN2, PLA2G10, PLA2G1B, PLA2G2A, PLA2G5, PLAA, PLG, PLK1, PLK2, PLK3, PNMT, POLA1, POLB, PON1, PPARA, PPARD, PPARG, PPOX, PREP, PRKCH, PRKCQ, PRKCZ, PRKDC, PRMT1, PSEN2, PTGER2, PTGER3, PTGER4, PTGES, PTGFR, PTGS1, PTGS2, PTK2, PTK2B, PTPN1, PTPRS, PYGL, QDPR, QPCT, QPCTL, RAF1, RELA, RET, RGS4, ROCK1, ROCK2, RORC, RPS6KA2, RPS6KA5, RPS6KB1, RXRA, SCN9A, SGK1, SIGMAR1, SIRT2, SLC27A1, SLC28A2, SLC29A1, SLC5A1, SLC6A2, SLC6A4, SLC6A7, SRC, ST6GAL1, STAT3, STS, SYK, TAAR1, TACR1, TACR2, TBK1, TBXA2R, TBXAS1, TERT, TGFBR1, TGFBR2, TGM2, TH, THRA, THRB, TK1, TNFRSF1A, TNKS, TNKS2, TOP1, TOP2A, TP53, TRAP1, TRPA1, TRPC3, TRPC6, TRPM8, TSPO, TTK, TTR, TUBB1, TUBB3, TYK2, TYMS, TYR, UPP1, VCP, VEGFA, WEE1, XDH, YES1, YWHAG

Column: mmc5.xlsx-Sheet1-MS
Genes (2144): A2ML1, A4GALT, AADAC, ABCA12, ABCA13, ABCA4, ABCA7, ABCB10, ABCB11, ABCB5, ABCC3, ABCC4, ABHD17C, ABHD3, ABHD6, ABI3BP, ABLIM1, ABLIM2, ACAN, ACBD7, ACE, ACKR1, ACKR3, ACOD1, ACOX2, ACP1, ACP5, ACSBG2, ACSL1, ACSL6, ACTB, ACTC1, ADA, ADAM11, ADAM12, ADAM22, ADAMTS1, ADAMTS15, ADAMTS17, ADAMTS19, ADAMTS20, ADAMTS4, ADAMTS5, ADAMTS7, ADAMTS8, ADAMTS9, ADAMTSL2, ADAMTSL3, ADAMTSL5, ADCY2, ADCY7, ADCYAP1R1, ADD2, ADGRD1, ADGRF5, ADGRG1, ADGRG4, ADGRL3, ADIPOQ, ADM, ADM2, ADSS1, ADSS2, AFAP1, AFAP1L2, AFDN, AFF2, AGL, AGPAT1, AGTR2, AHNAK2, AHRR, AICDA, AK1, AK3, AKAP12, AKAP19, AKAP5, AKAP9, AKNAD1, AKR1D1, ALB, ALCAM, ALDH18A1, ALDH1A3, ALDH1L2, ALS2CL, AMER2, AMER3, AMY2A, AMZ1, ANGPT1, ANGPT2, ANGPT4, ANGPTL2, ANGPTL4, ANGPTL5, ANK1, ANK3, ANKEF1, ANKH, ANKRD1, ANKRD12, ANKRD22, ANKRD28, ANKRD29, ANKRD34C, ANKRD44, ANKS1B, ANO2, ANO3, ANO6, ANOS1, ANTXR1, ANTXR2, ANXA11, ANXA5, ANXA8, AOAH, AOX1, AP1S3, AP3B2, AP4S1, APBB2, APC, APCDD1, APCDD1L, APLN, APOA1, APOC3, APOD, APOH, APPBP2, AQP1, AQP3, AQP9, ARAP2, AREG, ARFGEF3, ARG2, ARHGAP25, ARHGAP29, ARHGAP32, ARHGAP45, ARHGAP6, ARHGDIG, ARHGEF10, ARHGEF12, ARHGEF16, ARHGEF28, ARHGEF38, ARHGEF4, ARHGEF9, ARL4C, ARRDC3, ARSH, ARSI, ARTN, ASAP1, ASB2, ASB9, ASCL3, ASIC2, ASPN, ASPNAT, ASXL2, ATCAY, ATF3, ATOH8, ATP10A, ATP10D, ATP1B1, ATP2C2, ATP6V0A4, ATP6V0E2, ATP6V1B2, ATP6V1C2, ATP6V1G3, ATP7B, ATP8A1, ATP8A2, ATP8B3, ATP9A, AXIN2, B2M, B3GNT2, B3GNT7, B3GNT9, B4GALNT3, B4GALT6, BAHCC1, BAMBI, BARX2, BASP1, BATF3, BBOX1, BCAS3, BCKDHB, BCL10, BCL11B, BCL2A1, BCL2L14, BCL2L15, BCO1, BDNF, BGLAP, BHLHE22, BIN1, BMF, BMP2, BMP4, BMP7, BMPR1B, BNC1, BNC2, BOC, BOK, BORCS6, BPHL, BPI, BPTF, BRD2, BSG, BSN, BSPRY, BTBD18, BTC, C11orf97, C12orf75, C14orf132, C1QTNF1, C1QTNF12, C1QTNF2, C1QTNF6, C1QTNF8, C1R, C1S, C1orf167, C2CD2, C2CD4C, C2CD5, C4A, C5AR1, C6orf132, C6orf58, C8G, CABLES2, CACFD1, CACNA1C, CACNA2D2, CACNB4, CACNG2, CACNG5, CACNG7, CADM1, CADPS, CALCA, CALHM5, CALHM6, CAMK1G, CAMK2A, CAMK4, CAMKK1, CAMKV, CAPN6, CAPSL, CARD11, CARMIL1, CARMIL2, CARNS1, CASTOR1, CAV1, CAVIN1, CBFA2T2, CBFA2T3, CBL, CBS, CBX7, CCBE1, CCDC122, CCDC170, CCDC177, CCDC186, CCDC3, CCDC69, CCDC80, CCDC83, CCDC85C, CCDC88C, CCDC92, CCK, CCL2, CCL20, CCL3, CCL4, CCL5, CCN2, CCN5, CCNJL, CCPG1, CCR1, CCR2, CCR3, CCR4, CCR5, CCR7, CD109, CD14, CD163, CD209, CD24, CD244, CD247, CD27, CD274, CD28, CD2AP, CD300LG, CD34, CD36, CD4, CD40, CD40LG, CD44, CD47, CD55, CD59, CD68, CD69, CD7, CD74, CD79A, CD80, CD86, CD8A, CD9, CD93, CDC42BPA, CDC42EP3, CDCP1, CDH1, CDH11, CDH13, CDH17, CDH2, CDH22, CDH23, CDH3, CDH4, CDH5, CDH6, CDH7, CDK5R1, CDKL5, CDKN1A, CDKN2A, CDKN2B, CDO1, CDON, CEBPA, CEBPB, CEBPD, CELSR1, CENPF, CENPV, CEP126, CEP128, CEP170B, CEP250, CEP290, CEP295, CEP76, CERKL, CERS4, CERS6, CFAP20DC, CFAP251, CFAP263, CFAP90, CFI, CH25H, CHAC2, CHAD, CHCHD2, CHDH, CHI3L1, CHMP4C, CHN2, CHRD, CHRDL1, CHRNB3, CHST11, CHST13, CHST15, CHSY1, CIDEA, CIITA, CILP, CILP2, CISD3, CISH, CKB, CKM, CKMT1B, CKMT2, CLCF1, CLCNKB, CLDN1, CLDN22, CLDN5, CLEC3B, CLIP4, CLMN, CLOCK, CLSTN2, CLU, CLVS2, CMBL, CMKLR1, CMTM6, CNKSR2, CNMD, CNTF, CNTFR, CNTN3, CNTN4, CNTRL, COBL, COBLL1, COCH, COL10A1, COL12A1, COL13A1, COL15A1, COL18A1, COL21A1, COL26A1, COL27A1, COL2A1, COL4A1, COL4A2, COL4A5, COL4A6, COL6A3, COL8A1, COL8A2, COLEC10, COLGALT2, COMP, COQ8A, CORO1C, CORO2A, CORO2B, CP, CPEB1, CPEB2, CPEB3, CPED1, CPNE4, CPNE8, CPXM1, CR1, CR2, CRACR2B, CREB3, CREB3L2, CREG2, CRHR2, CRIP1, CRIP2, CRISP2, CRISPLD1, CRISPLD2, CROT, CRP, CSF1, CSF2, CSF2RA, CSF3, CSGALNACT2, CSPG4, CSRP2, CST3, CTDSPL, CTHRC1, CTLA4, CTNNAL1, CTSA, CTSG, CTSH, CTTNBP2, CTXN1, CTXN2, CUBN, CUL3, CUTA, CUZD1, CWF19L1, CWH43, CX3CR1, CXCL1, CXCL10, CXCL12, CXCL13, CXCL14, CXCL8, CXCL9, CXCR3, CXCR4, CYB5A, CYBA, CYFIP2, CYGB, CYP11A1, CYP24A1, CYP26B1, CYP3A5, CYP7B1, CYP8B1, CYTH4, CYTIP, CYTL1, DACH1, DACT1, DACT2, DAW1, DBI, DCDC2, DCLK1, DCLK2, DCN, DCX, DDIT3, DDIT4, DDO, DDX60, DEFB4A, DENND2A, DENND2D, DENND4C, DEPP1, DGKB, DGKH, DHX9, DIAPH3, DIO3, DIP2C, DISP3, DIXDC1, DKK2, DKK3, DLK2, DLL1, DMD, DMXL1, DNAAF11, DNAH10, DNAJB13, DNAJB5, DNASE1L3, DOCK10, DOCK3, DOCK4, DOK2, DOK7, DOLK, DOT1L, DPEP1, DPF1, DPP4, DPT, DPYSL2, DPYSL4, DRAM1, DRAXIN, DRC5, DSC1, DSCAML1, DSG2, DSG4, DTNA, DTNB, DTWD2, DTX3L, DUSP1, DUSP16, DUSP6, DUSP8, DVL1, DYNC1I1, DYNLT5, DZIP1L, EAF2, EBF2, ECM1, ECM2, EDA2R, EDIL3, EDN2, EDN3, EDNRB, EEA1, EEF2K, EEIG2, EFCC1, EFHD1, EFHD2, EGF, EGLN3, EGR3, EIF2AK2, EIF4E3, EIF5B, ELANE, ELF3, ELN, ELOVL4, EMP1, ENDOU, ENG, ENO1, ENOX1, ENOX2, ENPP1, ENPP3, ENPP4, ENTPD1, ENTREP1, EPAS1, EPB41, EPB41L2, EPHA6, ERBIN, ERG, ETNPPL, ETV1, EVA1C, EVI2A, EXOC3L1, EXOC3L4, EXPH5, EYA4, F13A1, F2R, F2RL1, F2RL2, F5, FABP3, FABP5, FABP7, FADS6, FAM107A, FAM110B, FAM110D, FAM124B, FAM131B, FAM13B, FAM167A, FAM180A, FAM234B, FAM3D, FAM43A, FAM78A, FAM81A, FAS, FASLG, FAT2, FAT3, FBLIM1, FBLN2, FBLN5, FBLN7, FBN1, FBN3, FBXL13, FBXL2, FBXO25, FCGR1A, FCGR2A, FCGR2B, FCGR3A, FCGR3B, FEZ1, FEZF2, FGD4, FGF18, FGF7, FGF8, FGFR2, FGFR3, FGFR4, FGFRL1, FGL1, FGL2, FGR, FIBIN, FILIP1L, FKBP5, FKBP6, FLG, FLRT1, FLRT2, FMNL1, FMNL2, FMO3, FMOD, FN1, FNDC3A, FNDC5, FOLH1, FOS, FOXC1, FOXC2, FOXE1, FOXE3, FOXF1, FOXO1, FOXO6, FOXP3, FOXS1, FPR2, FREM3, FRMPD4, FRRS1, FRZB, FST, FTH1, FTL, FURIN, FUT4, FUT8, FXYD6, FYCO1, FZD1, FZD4, FZD8, G0S2, GAB3, GABARAPL1, GADD45B, GAL3ST1, GALNT10, GALNT12, GALNT15, GALNT17, GALNT18, GAP43, GAS2, GAS6, GASK1A, GATA3, GATA4, GBX2, GCG, GCH1, GCHFR, GCNT2, GCNT7, GDA, GDF11, GDF15, GDF6, GDF9, GDNF, GDPD5, GEM, GFPT2, GGCT, GGT1, GHR, GIPR, GJA1, GJB2, GJC1, GJC2, GK, GK5, GLCCI1, GLI1, GLIS1, GLIS3, GLS, GLUL, GMPR, GNAO1, GNAZ, GNG11, GNMT, GNPTAB, GOLGA4, GP1BB, GPAT3, GPC1, GPC3, GPC4, GPNMB, GPR137C, GPR153, GPR155, GPR160, GPR179, GPR27, GPR52, GPR61, GPRC5B, GPT, GPX3, GRAP, GRB2, GREB1, GRHL2, GRIA4, GRID2, GRIK1, GRIN2C, GRTP1, GSG1, GSG1L2, GSTO1, GUCY2C, GUCY2F, GULP1, GZMA, GZMB, H3C10, H4C15, H4C4, HAND2, HAPLN1, HAS2, HAVCR1, HCN2, HDDC3, HECW1, HECW2, HEG1, HELT, HEPHL1, HES1, HES4, HEY1, HEY2, HFE, HFM1, HHIP, HIC1, HLA-B, HLA-DQB1, HLA-DRB1, HLCS, HLF, HLX, HMGA2, HMGB1, HMOX1, HOPX, HORMAD2, HOXA1, HOXD11, HP, HPDL, HPS5, HPSE, HPX, HRAS, HS3ST3B1, HSPA12A, HSPA4, HSPB7, HSPB8, HSPD1, HTR4, HYAL1, HYCC1, ICA1, ICAM1, ICOS, ID2, IDO1, IFI30, IFIH1, IFIT5, IFITM3, IFNA1, IFNB1, IFNG, IFNGR1, IFT27, IGF1, IGFBP2, IGFBP5, IGFBP7, IGFN1, IGSF10, IGSF11, IGSF9B, IKBIP, IKBKB, IKBKG, IL10, IL10RA, IL11, IL11RA, IL12B, IL12RB1, IL13, IL13RA2, IL15, IL16, IL17A, IL17C, IL17F, IL17RA, IL17RD, IL17REL, IL18, IL18BP, IL18R1, IL1A, IL1B, IL1R1, IL1RAPL2, IL1RN, IL20, IL20RA, IL21, IL22, IL23A, IL2RA, IL2RB, IL3, IL34, IL36RN, IL4, IL4I1, IL4R, IL5, IL6, IL6R, IL7, IL7R, ILDR2, IMPA2, INA, ING3, INHBA, INHBB, INPP1, INSYN2A, INVS, IPCEF1, IQGAP2, IQSEC3, IRAG1, IRAG2, IRAK1, IRAK3, IRF5, IRF7, IRX5, ISLR, ISLR2, ITGA11, ITGA3, ITGA4, ITGA6, ITGA7, ITGAL, ITGAM, ITGAV, ITGB1, ITGB2, ITGB4, ITGB8, ITIH5, ITM2C, ITPKA, ITPR3, ITPRID2, ITSN2, IVNS1ABP, JAG1, JAG2, JAKMIP2, JAM2, JAM3, JCAD, JPH1, JPH3, JUP, KAT6B, KBTBD11, KCNAB2, KCND3, KCNH5, KCNH6, KCNH7, KCNJ15, KCNJ2, KCNJ3, KCNJ5, KCNJ8, KCNK1, KCNK15, KCNK17, KCNK2, KCNK4, KCNK5, KCNMB1, KCNMB2, KCNQ1, KCNQ3, KCNS1, KCNT1, KCNU1, KCTD12, KCTD5, KCTD7, KDM7A, KHDRBS2, KHDRBS3, KIAA0040, KIAA0408, KIAA1210, KIAA1217, KIAA1549, KIAA1671, KIAA1755, KIF1B, KIF21A, KIF21B, KLF13, KLF15, KLF2, KLF5, KLF9, KLHL3, KLRK1, KNG1, KRAS, KRT15, KRT5, KRT75, KSR1, LACC1, LAD1, LAMA3, LAMB1, LAMC2, LAMP3, LAPTM5, LAT2, LBP, LBR, LCN15, LCP1, LDHB, LDLRAP1, LECT2, LEPROT, LFNG, LGALS1, LGALS3, LGI3, LHFPL3, LHFPL6, LHX6, LHX9, LIF, LIMCH1, LIMD2, LIMK2, LINGO1, LIPA, LMCD1, LMNA, LMO2, LMO7, LMOD1, LNX1, LOXL1, LPAR1, LPAR2, LPAR4, LPAR5, LPIN1, LPIN2, LPL, LRAT, LRATD2, LRG1, LRIG3, LRP11, LRP1B, LRP3, LRP4, LRP8, LRRC15, LRRC23, LRRC25, LRRC34, LRRC38, LRRC56, LRRC70, LRRC73, LRRC75A, LRRC75B, LRRCC1, LRRN1, LRRTM3, LRRTM4, LSAMP, LSP1, LTA, LTB, LTBP2, LTF, LTK, LUM, LUZP2, LVRN, LY6E, LY75, LY86, LYG2, LYPD1, LYPD6B, LYSMD1, LYZ, MACC1, MAF, MAFB, MAGI1, MALL, MAMDC2, MAMDC4, MAML3, MAN1A1, MAP1B, MAP1LC3C, MAP2, MAP2K2, MAP2K6, MAP3K15, MAP3K4, MAP3K7, MAP3K8, MAP3K9, MAPK1, MAPK13, MAPK8, MAPKAPK3, MAPKBP1, MARCKSL1, MASP1, MATN4, MAVS, MB21D2, MBL2, MBNL2, MBOAT1, MBP, MCAM, MCF2L, MCF2L2, MCOLN3, MCRIP2, MCTP1, MCTP2, ME1, ME3, MED31, MEF2C, MEFV, MEX3B, MFAP5, MFSD12, MGAT3, MGAT4A, MGAT4B, MGAT4C, MGAT5, MGP, MGST1, MICAL2, MID2, MILR1, MIMS2, MINDY4, MITF, MKX, MLKL, MLLT11, MLPH, MMP23B, MMP27, MMP28, MMP8, MN1, MOB3B, MORN5, MPC1, MPO, MPP1, MPP4, MPP7, MPPED1, MRAS, MRC1, MRNIP, MRTFA, MRTFB, MSLN, MSMB, MSN, MSRB3, MST1, MT3, MTBP, MTCL3, MTMR11, MTSS1, MTUS1, MTUS2, MUC1, MUC4, MUSK, MUSTN1, MVK, MXRA5, MXRA7, MXRA8, MYB, MYBPC3, MYC, MYCL, MYD88, MYH10, MYH13, MYH7, MYO1D, MYO1E, MYO1H, MYO6, MYO9A, MYOCD, MYOM1, MYOM2, MYOM3, MYORG, MYT1L, NAALAD2, NALCN, NALF2, NAMPT, NAPEPLD, NAT8, NAV2, NAV3, NBL1, NCALD, NCAM1, NCF1, NCF4, NEBL, NEDD9, NEFL, NEK7, NES, NEURL1B, NFATC2, NFIB, NFKB1, NFKB2, NFKBIA, NFKBIE, NFKBIL1, NFKBIZ, NGF, NHERF1, NHERF4, NHS, NID2, NINJ1, NINJ2, NIPAL4, NKAIN4, NKTR, NKX2-8, NKX3-2, NKX6-1, NLGN3, NLRC4, NLRC5, NLRP1, NLRP12, NLRP3, NLRX1, NME5, NMI, NMNAT3, NMRK2, NMUR1, NOBOX, NOD1, NOD2, NOG, NOS1AP, NOTCH1, NOTUM, NOX3, NOXO1, NPAS3, NPDC1, NPEPPS, NPR1, NPR3, NPTX1, NPTX2, NPY, NR1D1, NR4A3, NRARP, NRAS, NRCAM, NREP, NRK, NRN1, NRP1, NRXN1, NSUN3, NSUN7, NT5C3A, NT5DC3, NTF3, NTM, NTN4, NTNG2, NTRK2, NTRK3, NUAK2, NUDT8, NXN, NXPH4, OAS1, OASL, OBSCN, OC90, OCA2, OCSTAMP, ODC1, OGN, OLFM1, OLFM4, OLFML2B, OMD, OPN5, ORC1, ORM1, OSR1, OSR2, OSTN, OTOR, OTOS, OTUD7A, OTULIN, OTULINL, OTX1, OXCT1, P2RX4, P2RX5, P2RY2, P3H2, PACSIN1, PADI4, PALLD, PALM, PALMD, PANX3, PAOX, PAPPA, PAPPA2, PARD3B, PARD6B, PARP14, PARP9, PARVA, PARVB, PASK, PATJ, PAWR, PAX2, PAX7, PBX3, PCBP3, PCDH10, PCDH11X, PCDH18, PCDH20, PCDH8, PCDH9, PCNT, PDCD1, PDCD1LG2, PDE1A, PDF, PDGFRA, PDGFRL, PDLIM1, PDLIM5, PDP1, PDPN, PDXK, PDZD2, PDZRN3, PEAK1, PEAK3, PECAM1, PELI2, PEMT, PF4, PFKFB4, PFKM, PGAP1, PGAP4, PGBD5, PHEX, PHF19, PHKA2, PHLDB1, PHOSPHO1, PHPT1, PHYHIPL, PI15, PI16, PI3, PIANP, PIK3AP1, PIK3R3, PIK3R5, PIK3R6, PITPNM1, PITPNM2, PITX2, PKD2L1, PKIG, PKN3, PKP2, PLA2G7, PLA2R1, PLAC9, PLAU, PLBD1, PLCB4, PLCE1, PLCXD3, PLD1, PLEK, PLEKHA7, PLEKHF1, PLEKHN1, PLEKHO2, PLEKHS1, PLIN4, PLIN5, PLPP3, PLPP4, PLPPR3, PLPPR5, PLS3, PLSCR1, PLVAP, PLXNA1, PLXNA2, PMEPA1, PMFBP1, PMP22, PNRC1, PODN, PODXL2, POLR1F, POMC, POSTN, POU4F3, PPARGC1B, PPEF1, PPFIA4, PPFIBP1, PPIP5K1, PPM1D, PPM1E, PPM1H, PPM1K, PPP1CA, PPP1CB, PPP1CC, PPP1R16B, PPP1R17, PPP1R3B, PPP1R3G, PPP1R9B, PRAM1, PRDM1, PRDM16, PRELP, PREX1, PREX2, PRG4, PRIM2, PRKACA, PRKAR2B, PRKCB, PRLH, PRMT8, PRNP, PROK2, PROSER2, PROX1, PRPS2, PRR16, PRR5L, PRRT2, PRSS12, PRSS2, PRSS23, PRSS57, PRTN3, PSAT1, PSD, PSD2, PSPH, PSTPIP1, PTAFR, PTBP3, PTEN, PTGDR, PTGDS, PTPN11, PTPN13, PTPN22, PTPN3, PTPRC, PTPRD, PTPRE, PTPRF, PTPRK, PTPRN2, PTPRU, PTTG1IP, PTX3, PVALB, PYCR1, R3HDML, RAB23, RAB24, RAB38, RAB39A, RAB44, RAD50, RALGPS1, RANBP17, RANBP3L, RAPGEF1, RAPGEF4, RAPGEF5, RAPH1, RARRES1, RASA3, RASA4, RASGEF1B, RASGEF1C, RASGRP1, RASSF10, RASSF3, RASSF5, RASSF6, RASSF8, RBM43, RBP5, RBP7, RCAN2, RCC1, RCSD1, RDH16, RDH8, REEP1, REL, RELN, RELT, RENBP, REPS2, RERG, RERGL, RESF1, RFFL, RFLNB, RFTN2, RFX3, RGCC, RGN, RGS10, RGS12, RGS16, RGS2, RGS20, RGS8, RGSL1, RHBDL3, RHBG, RHOB, RHOBTB3, RHOG, RHOQ, RHOU, RIF1, RIGI, RIMS4, RIN2, RIN3, RIPK2, RIPK3, RIPK4, RIT1, RLN3, RNASET2, RND3, RNF130, RNF144B, RNF157, RNF182, RNF43, RPH3AL, RPIA, RPL6, RRAD, RRBP1, RSPO1, RTCA, RUBCNL, RUNDC3B, RUNX1T1, RUSC2, RXFP3, RYR3, S100A12, S100A8, S100A9, S1PR3, SAA1, SAA4, SACK1D, SACK1G, SALL4, SAMD11, SAMD7, SAMD8, SAMSN1, SARM1, SASH3, SAYSD1, SBK2, SCARA3, SCARA5, SCARF1, SCARF2, SCD, SCEL, SCG2, SCG5, SCIN, SCML2, SCN1A, SCN5A, SCN8A, SCNN1D, SCP2, SCUBE1, SCUBE2, SCUBE3, SCX, SDK1, SEC31B, SELE, SELENBP1, SELL, SEMA3A, SEMA3C, SEMA3D, SEMA3F, SEMA3G, SEMA4D, SEMA5A, SEMA5B, SEMA6A, SEMA6B, SEMA6C, SERGEF, SERINC4, SERPINA1, SERPINB1, SERPINB2, SERPINC1, SERPINF1, SERPINF2, SERPINI1, SERTAD4, SESTD1, SETBP1, SFMBT2, SFRP1, SFRP4, SFT2D2, SGCD, SGCZ, SGIP1, SGMS2, SGSM2, SH2D1A, SH2D3C, SH2D4A, SH3BGRL2, SH3BP4, SH3GL2, SH3GL3, SH3RF2, SHANK2, SHD, SHH, SHISA2, SHISA3, SHISA8, SHISA9, SHISAL1, SHOC2, SHROOM1, SHROOM2, SHROOM3, SIM2, SIPA1L1, SKI, SLA, SLC10A4, SLC11A1, SLC12A1, SLC12A5, SLC13A3, SLC13A4, SLC15A2, SLC16A7, SLC19A3, SLC1A2, SLC1A6, SLC1A7, SLC20A2, SLC22A16, SLC22A2, SLC22A3, SLC22A4, SLC24A2, SLC25A1, SLC25A17, SLC25A21, SLC25A37, SLC25A48, SLC26A1, SLC26A3, SLC26A4, SLC27A6, SLC2A11, SLC2A12, SLC2A6, SLC35A5, SLC38A3, SLC38A4, SLC40A1, SLC43A2, SLC44A1, SLC44A3, SLC45A3, SLC45A4, SLC46A2, SLC47A1, SLC4A11, SLC5A10, SLC5A3, SLC5A7, SLC60A1, SLC6A14, SLC6A6, SLC7A11, SLC8A1, SLC8A3, SLC8B1, SLC9A9, SLC9B2, SLCO2B1, SLCO4A1, SLCO4C1, SLCO5A1, SLIT2, SLITRK2, SLITRK5, SLK, SMAD7, SMARCD3, SMC4, SMC5, SMC6, SMCHD1, SMIM3, SMIM5, SMOC1, SMURF2, SNAI2, SNCAIP, SNCB, SNTA1, SNTB1, SNX10, SNX16, SNX19, SNX20, SNX5, SOCS1, SOCS3, SOD1, SOD3, SORBS1, SORCS1, SORCS2, SORCS3, SOS1, SOWAHB, SOX11, SOX7, SOX8, SOX9, SPAG1, SPEF2, SPEG, SPHKAP, SPI1, SPINT1, SPOCK2, SPOCK3, SPON2, SPP1, SPRED1, SPRED2, SPRY4, SPSB4, SPTBN1, SPTBN5, SPTSSB, SQSTM1, SRD5A2, SRGN, SS18L1, SSPN, SSTR1, ST3GAL6, ST6GALNAC3, ST6GALNAC5, ST8SIA6, STAC, STARD4, STAT1, STAT4, STBD1, STC1, STEAP3, STEAP4, STING1, STK17B, STK32C, STK38L, STMN3, STON2, STRIP2, STXBP4, STYK1, SULF2, SULT1E1, SULT6B1, SUSD3, SVIP, SVOP, SVOPL, SYBU, SYNDIG1L, SYNE2, SYNE3, SYNM, SYNPR, SYPL2, SYT13, SYT14, SYT6, SYT8, SYTL2, SYTL4, SYVN1, TAC3, TACC1, TAF4B, TAF6, TANC2, TASL, TASOR2, TBC1D30, TBC1D7, TBC1D9, TBL1XR1, TBX2, TCEANC, TCP11, TCP11L2, TDRKH, TDRP, TEC, TEKT1, TENM1, TENM3, TENM4, TESPA1, TF, TFCP2L1, TFPI, TFPI2, TFRC, TGFB1, TGFB2, TGFBR3, THBS1, THBS2, THEM4, THY1, TICAM1, TIMP1, TIMP2, TIMP3, TINAGL1, TIPE3, TIRAP, TJP1, TLL1, TLR1, TLR2, TLR3, TLR4, TLR7, TLR8, TLR9, TM6SF1, TMC3, TMEM100, TMEM109, TMEM123, TMEM132B, TMEM132E, TMEM140, TMEM150C, TMEM151B, TMEM154, TMEM158, TMEM196, TMEM200A, TMEM200B, TMEM200C, TMEM204, TMEM215, TMEM218, TMEM243, TMEM35A, TMEM37, TMEM38B, TMEM47, TMEM51, TMEM53, TMEM71, TMEM74B, TMEM9, TMEM98, TMIGD2, TMPRSS7, TMPRSS9, TNF, TNFAIP2, TNFAIP3, TNFAIP6, TNFRSF10A, TNFRSF11B, TNFRSF14, TNFRSF1B, TNFRSF6B, TNFRSF8, TNFRSF9, TNFSF10, TNFSF11, TNFSF13B, TNFSF15, TNFSF4, TNIK, TNIP1, TNIP2, TNMD, TNN, TNNT2, TNNT3, TNXB, TOB1, TOM1L1, TOMM7, TOR3A, TOR4A, TP53, TPBGL, TPH1, TPH2, TPM1, TPMT, TPR, TPST2, TPTE2, TRABD2A, TRAF2, TRAF3, TRAF3IP2, TRAF6, TRANK1, TRH, TRHDE, TRIB2, TRIL, TRIM24, TRIM29, TRIM47, TRIO, TRMT10C, TRMT9B, TRPM2, TRPV3, TSHB, TSKU, TSNARE1, TSPAN18, TSPAN2, TSPAN32, TTC19, TTC21B, TTC29, TTC32, TTC36, TTLL1, TTLL2, TTYH3, TUBA4A, TUBB2A, TUBB2B, TWIST2, TWSG1, UACA, UBASH3B, UBE2W, UBXN11, UBXN2A, UGCG, UGP2, UGT1A1, UGT2A1, UMODL1, UNC13C, UNC13D, UNC5C, UNC5D, UPK1B, USP13, USP18, USP35, VASH1, VAT1L, VCAM1, VCAN, VCL, VEGFC, VEPH1, VIM, VIPR1, VIPR2, VNN1, VPS13A, VPS37B, VSNL1, VSTM2A, VSTM4, VTN, VWC2L, VWCE, VWDE, VWF, WASF1, WASF3, WBP1L, WDR86, WFDC1, WHRN, WIPF1, WNK2, WNT1, WNT4, WNT5B, WNT8B, WNT9A, WSCD1, WSCD2, WWC2, XAF1, XKR8, XXYLT1, XYLT1, YPEL1, YPEL4, YWHAH, ZC3H12A, ZC3H12C, ZC3HAV1, ZCCHC4, ZDHHC15, ZDHHC2, ZDHHC7, ZFHX3, ZFHX4, ZFP36L1, ZFPM2, ZIC1, ZMAT4, ZMYND8, ZNF385A, ZNF385B, ZNF385D, ZNF503, ZNF804B, ZNRF2, ZSWIM7

Column: mmc5.xlsx-Sheet1-TCM
Genes (312): ABCC1, ABCG2, ACP3, ADAM17, ADCY1, ADORA1, ADORA2A, ADORA3, ADRA1A, ADRA1B, ADRA2A, ADRA2B, ADRB1, ADRB2, AKR1A1, AKR1B1, AKR1B10, ALDH2, ALK, ALOX5, ALOX5AP, AMPD3, AMY1A, AOC3, APEX1, APP, ASAH1, ATM, ATP4B, AURKB, AVPR1A, AXL, BACE1, BACE2, BCL2, BCL2L1, BMP1, BRD4, BRD9, BRS3, CA12, CA13, CA14, CA2, CA4, CA7, CACNA1B, CALCRL, CALM1, CAMK2B, CAPN1, CASP6, CASP8, CDC25A, CDK1, CDK3, CDK5, CDK6, CDK8, CDK9, CFTR, CHEK1, CHEK2, CHRM2, CHRM5, CHRNA4, CLK1, CLK2, CLK3, CLK4, CNR2, COMT, CRHR1, CSK, CSNK2A1, CSNK2A2, CTSB, CTSK, CTSL, CXCR1, CYBB, CYP17A1, CYP19A1, CYP1A1, CYP1A2, DAO, DAPK1, DHFR, DHODH, DPP9, DRD2, DRD5, DUSP3, DYRK1A, DYRK2, EP300, EPHA1, EPHA2, EPHA4, EPHA7, EPHA8, EPHB1, EPHB2, EPHB3, ERBB2, ERCC5, ERN1, ESR1, ESR2, ESRRB, EZH2, FARS2, FEN1, FKBP1A, FLT1, FLT3, FLT4, FNTA, FUCA1, GABRA1, GABRA3, GABRA5, GABRB3, GABRG2, GAPDH, GCGR, GCK, GLO1, GPR35, GPR55, GRIA2, GRIN2A, GRK2, GRK6, GRM2, GRM5, GSTM2, HCK, HCRTR2, HDAC1, HDAC2, HDAC9, HMGCR, HNF4A, HPGDS, HRH1, HRH2, HRH4, HSD17B1, HSD17B2, HSD17B3, HSP90AA1, HSP90AB1, HSP90B1, HSPA8, HTR1F, HTR2C, HTR3A, HTR5A, HTR7, HTT, IGF1R, IL6ST, INSR, INSRR, KCNA5, KCNE1, KCNH2, KDM4B, KDM5B, KIF11, KIT, LCK, LGMN, LIPG, LNPEP, LRRK2, LTA4H, LYPLA1, LYPLA2, MAN1B1, MAN2A1, MAOA, MAOB, MAP3K14, MAPK10, MAPKAPK2, MAPT, MBD2, MC4R, MCHR1, MCL1, MELK, METAP1, MGAM, MKNK1, MKNK2, MMP14, MMP15, MMP16, MMP7, MPG, MTAP, MTNR1A, MTNR1B, NAAA, NAE1, NEK1, NEK2, NEK6, NGFR, NMT1, NOS1, NOX1, NPBWR1, NPY5R, NQO1, NQO2, NR3C2, NTRK1, NUDT1, OPRD1, OPRK1, OPRL1, OPRM1, P2RX7, PARP1, PBK, PDE11A, PDE1C, PDE2A, PDE3B, PDE5A, PDE7A, PDE9A, PDK1, PDPK1, PFKFB3, PGF, PGR, PI4KB, PIM1, PITRM1, PKN2, PLA2G10, PLA2G1B, PLA2G5, PLAA, PLG, PLK1, PLK2, PLK3, PNMT, POLA1, POLB, PON1, PPARA, PPARD, PPOX, PREP, PRKCH, PRKCQ, PRKDC, PRMT1, PSEN2, PTGER3, PTGER4, PTGFR, PTK2, PTPRS, PYGL, QDPR, QPCTL, RELA, ROCK1, RORC, RPS6KA5, RPS6KB1, RXRA, SCN9A, SIGMAR1, SIRT2, SLC27A1, SLC28A2, SLC6A7, ST6GAL1, STS, TACR1, TACR2, TERT, TGFBR1, TGM2, TH, THRA, THRB, TNKS, TNKS2, TOP1, TOP2A, TRAP1, TRPA1, TRPC3, TRPM8, TTK, TUBB1, TYMS, TYR, UPP1, VCP, WEE1, YES1, YWHAG

Column: mmc5.xlsx-Sheet1-MS_TCM
Genes (147): ABCB1, ABCC9, ABL1, ACHE, ADK, ADORA2B, ADRA1D, ADRA2C, AGTR1, AKT1, ALPL, ANPEP, AR, BCHE, BDKRB1, BDKRB2, BIRC2, BLK, BRAF, CA5A, CA6, CA9, CASP1, CASP3, CASP7, CDC42, CDK2, CFD, CHRM4, CHRNA7, CNR1, CREBBP, CSF1R, CYP1B1, CYP3A4, DNM1, DRD1, DRD3, DRD4, EDNRA, EGFR, ENPP2, EPHA3, EPHA5, EPHX2, F10, F2, F3, FAAH, FAP, FGFR1, GABRA2, GLI2, GRIA1, GUSB, HDAC7, HSPA5, HTR1A, HTR1B, HTR1D, HTR2A, HTR2B, HTR6, IKBKE, IL2, IRAK4, JAK1, JAK2, JAK3, JUN, KCNMA1, KDM4C, KDR, MAP2K1, MAP3K20, MAPK11, MAPK14, MAPK3, MAPK8, MERTK, MET, MGLL, MIF, MMP1, MMP10, MMP13, MMP2, MMP3, MMP9, MTOR, MYLK, NOS2, NOX4, NR3C1, NUAK1, P2RX3, PDE10A, PDE1B, PDE3A, PDE4B, PDE4C, PDE4D, PDGFRB, PIK3CA, PIK3CB, PIK3CD, PIK3CG, PIK3R1, PIM3, PLA2G2A, PPARG, PRKCZ, PTGER2, PTGES, PTGS1, PTGS2, PTK2B, PTPN1, QPCT, RAF1, RET, RGS4, ROCK2, RPS6KA2, SGK1, SLC29A1, SLC5A1, SLC6A2, SLC6A4, SRC, STAT3, SYK, TAAR1, TBK1, TBXA2R, TBXAS1, TGFBR2, TK1, TNFRSF1A, TP53, TRPC6, TSPO, TTR, TUBB3, TYK2, VEGFA, XDH
